Paper: PMC10350530
Source: Rummagene, which extracts columns of genes from supplementary tables. Genes are given as human symbols even where the study used another organism, and not in the table's order.

Column: fimmu-14-1196064.pdf-15-FPR2_6
Genes (7): CD3E, IGF1R, CXCL8, SH2D1A, RARA, TNFSF10, CR2

Column: fimmu-14-1196064.pdf-15-CD3E
Genes (9): PF4V1, KLRC3, PRDX2, CR2, ISG15, CXCL8, SH2D1A, NR1D2, CD244
